Paper: PMC12721125 (part 148 of 164)
Source: Rummagene, which extracts columns of genes from supplementary tables. Genes are given as human symbols even where the study used another organism, and not in the table's order.

Column: peerj-13-20467-s006.xlsx-c5_go_v2023_2_Hs_symbols-Unnamed_1100
Genes (104): RPS6KB1, SQSTM1, PTK2B, SYNJ2BP, SEMA3E, TMEM184A, PRPH2, MTREX, UBE2I, PTGER2, MRGPRX1, USH1G, SH2D3C, UGGT1, SCX, NFKBIB, SLC9A3, PPP1R9B, SOX1, PRAMEF9, RIPK1, P2RX4, TNMD, NR3C1, ZFP36L1, TIA1, SCG5, YTHDF2, RAP2C, P2RX7, SHROOM1, OXCT1, NSMCE3, REST, UHRF1, RPL37, RAB3GAP2, OTULIN, TRIM29, ZNF680, ZSWIM8, SLC43A1, TOM1, VENTX, PLCG1, TAB2, PRXL2A, MYB, NPAS4, TRIM14, PANX3, ZNF383, SLC20A2, SYK, PSMG1, PIK3R1, SMYD3, SLC6A9, TIMM23, RIPOR2, TLR8, OR8K5, OXTR, SKP2, TMEM98, MTG1, PORCN, XRCC2, RTN3, SLIT2, PDE2A, SLC7A1, PAK6, PIK3R4, TBX18, TNP1, RNF157, PRKN, OR5B2, NFX1, SNX33, WNT2B, WNT10B, VEGFC, RPS29, SGF29, RP1L1, TAF1B, SLC12A6, NUP54, TBC1D20, MRTFA, NR2E1, STC2, NRIP1, SLC23A2, PIK3CD, POSTN, OGT, NPR2, PRAME, VCAM1, SLC6A5, SOS1

Column: peerj-13-20467-s006.xlsx-c5_go_v2023_2_Hs_symbols-Unnamed_1101
Genes (103): YWHAE, SLC9A4, SOS2, OXCT2, OPA1, TOM1L1, MTG2, NFKBIL1, PSEN1, PRL, SLC22A1, SDC1, NPLOC4, SNCA, PALLD, WNT11, PTGER3, SLC7A5, P2RY1, UGGT2, SNX9, NR2E1, RAPGEF1, USP33, P2RX7, WNT3, TIMM23B, SLC11A1, SLURP2, TNRC6A, SOX10, PIK3R2, PRRT2, MTRR, MSMP, RPGRIP1L, SLC39A12, SYNJ2BP, PRAMEF1, TAF1C, TBC1D32, USF1, SCP2, SDR16C5, MYBBP1A, SHC1, ZZEF1, TAF1, RPL37A, NR3C2, TBX19, VCP, PTPN23, SLC8A2, POTEE, NSMCE4A, PIK3CG, SLC43A2, PPARA, MPC2, NRL, RETN, NUP58, TAF3, PLCG2, PARK7, VEZF1, OR8S1, RPS6KB2, RITA1, ST14, PRAP1, ARK2C, RUBCN, TMPRSS3, VEGFD, TLR9, TRIM15, SLC6A6, TRIM33, PIK3R5, SHROOM2, P2RX5, SLC17A6, ZNF384, SEMA3F, TNN, TNP2, STK11, XYLT1, ZNF681, PPP2R1A, ULK4, ZFP36L2, RAB3IL1, NFXL1, RIPK2, TMEM190, SH3BP5, PTCH1, PDE3A, OR5B21, RRBP1

Column: peerj-13-20467-s006.xlsx-c5_go_v2023_2_Hs_symbols-Unnamed_1102
Genes (105): OR5B3, PLD1, ZZZ3, SLC17A7, PSG1, SLC43A3, VMA12, ZNF682, SYNPO2L, TAF1D, RNF220, PALS1, TMTC2, PTGDS, NR2F2, PRUNE1, SLC6A7, SPATA13, TOM1L2, NR4A1, ZFPM1, SLC22A10, VEGFA, PRLH, NSD1, USF2, NFYA, RUBCNL, STAB2, TANK, SON, RAPGEF2, NUS1, PPP2R3C, MSN, NPM1, PRAMEF10, SNF8, SLIT2, PTPN3, RFLNA, SET, NTHL1, SEMA3G, RPL38, SLC16A3, RPL28, WNT3A, MPDU1, ZNF391, UMOD, OXR1, P2RX6, YAP1, RPS7, PTGER4, SLC9A5, TNNI3, SLC4A2, USP9X, TRIM21, MTHFD1, UNC5C, SLCO3A1, P4HB, PRDM11, RSAD2, P2RY1, RMI2, OR8U1, SCRIB, SHROOM3, TMED2, TIMM29, TAFAZZIN, PPARD, SH3BP5L, SMAD4, VRTN, SOX11, POTEF, TNXB, MSRB1, PIK3R1, NRARP, PDE3B, TOP2A, RAB3IP, SHH, OPHN1, PIK3R6, WNT3, YY1, VKORC1, SEBOX, TBX2, MYBL2, TRIM37, MUSK, NFKBIZ, TBX1, PASK, STK3, RNF113A, P2RY2

Column: peerj-13-20467-s006.xlsx-c5_go_v2023_2_Hs_symbols-Unnamed_1103
Genes (103): SOX15, TMX1, PRMT2, PIKFYVE, SHTN1, STAM, SLC6A8, TRIM6, TMEM102, SETD1A, PSIP1, UST, NPM2, ZNF683, SMARCA4, P2RY2, TBX20, VPS35, TRIM22, NUAK1, MVD, PAX8, TAF10, SHLD1, SLC22A11, SLC17A9, RNASEH2B, RPS8, WNT4, P2RX7, YY1AP1, UNC5D, WNT3A, PSG3, TAOK2, RAPGEF3, PAQR3, PYCARD, RPL6, SMAD3, MTHFD2L, YBX1, PIK3R2, TAMM41, NR4A2, NSD3, SOX12, SLC44A4, MST1R, NR3C1, TIMM44, TOP2A, NGFR, SLC17A8, TP63, OR5C1, OAS2, PTGFR, SH3GL2, OXSM, SNTA1, SLITRK1, PIP5K1A, POTEI, TOP2B, RAB41, PDE4B, RFLNB, SLC9A6, PRDM9, TOB1, PRAMEF11, RNF115, SEMA4A, PABPN1, NRG1, RUFY1, UMODL1, PPARG, MPI, SCYL2, SELENOF, TAF1L, STK39, PTGES2, PRC1, ZNF394, SLC6A3, P2RY4, SPDYA, RTCB, NFYB, TBX18, TMEM225, VSX1, PLD2, MYC, OPRK1, RNF6, ZMIZ1, VEGFB, OR8U3, USF3

Column: peerj-13-20467-s006.xlsx-c5_go_v2023_2_Hs_symbols-Unnamed_1104
Genes (104): SOX2, NR4A3, SELENOP, TAOK3, NFYC, PRDX2, PREX1, MSTN, TRA2A, SLC18A1, OR8U8, PADI4, TBX3, NUAK2, PIK3R3, PAEP, SETD3, RFX3, SLC6A17, WNT4, TP53, SIK1, RPL7, STK4, P2RY6, SPINK1, OR5D13, TBX2, SLC6A9, PYHIN1, SHLD2, NR4A1, NT5C3B, TOMM70, RAPGEF4, TMX2, YBX3, PSMC6, P2RY1, MYD88, SMARCB1, USP14, TAF2, RUFY2, ZNF395, VSX2, ROBO1, USP16, RPS9, PRNP, PTGFRN, TBC1D20, PILRB, TP73, RTN1, PDE4D, SLC9A7, PTGIR, SLC22A12, NHERF1, NPM3, RAB43, SNX6, SOX13, PIP5K1C, MPO, TRIM23, ZBTB17, SMAD7, OPRL1, PRAMEF12, TMEM119, VEGFC, ZNF3, RPLP0, SDAD1, VSIG4, OAZ1, UPRT, CDC50A, MTOR, MTHFR, PPARGC1A, PARD3, SIRT2, SMAD4, SLC46A1, NRP1, P2RX7, STAM2, VAPA, ZNF689, POTEJ, WNT5A, TRO, PLEKHF1, PBXIP1, TIMM50, RNF125, TAFA5, PSG4, SEMA4B, MVK, SLC6A6

Column: peerj-13-20467-s006.xlsx-c5_go_v2023_2_Hs_symbols-Unnamed_1105
Genes (102): SETD5, SIK2, MYDGF, TRA2B, SKA1, UTF1, SOX9, RNF13, SEMG1, SNX9, MPP1, USP17L2, TBX4, SDCBP, PTH, OR5D14, PIK3R4, RAB4A, RTN2, ZBTB49, TRIM25, VASH2, NRXN1, TMX3, PARD6B, PIM1, NGDN, WNT5B, RGCC, TIMM9, PAF1, PTGS1, SMARCC1, P4HA1, STT3B, S100A10, TP53, TPM1, SLC47A1, MX1, PRDX3, ZNF335, TMEM45B, OR8U9, PKD1, OAZ2, YEATS2, VEGFD, TBX20, SOX14, ROBO2, NR5A1, TAL1, TMSB4X, RPS4X, PRICKLE1, TRPS1, RPL7A, PSMD10, VTN, SMARCA5, TAF3, PLEKHM1, P2RY4, SPINK13, SLC22A13, SUDS3, PROK1, SLC18A2, SLC6A7, MUC7, PPM1L, PRAMEF14, P4HTM, PDE8B, TAX1BP3, TRAF4, RNF126, MSX2, NPNT, NUCKS1, PAFAH1B1, ZNF396, UQCRC1, RAPGEF5, MTHFS, WBP2, QRICH2, SLC7A5, SMARCA2, NKX2-2, ZNF691, SLC8A1, WNT5A, RPSA, PSG6, OPRM1, SLC9A8, NRDE2, PCDH1, SEMA4C, SHLD3

Column: peerj-13-20467-s006.xlsx-c5_go_v2023_2_Hs_symbols-Unnamed_1106
Genes (104): POU3F2, RPL8, SLC18A3, PABPC5, SHOX2, TANC1, OR5D16, TRAF6, RGMA, PACS1, SDCBP2, TENT4A, SEMG2, SETSIP, STUB1, PTH1R, VGF, PLEKHN1, NKX3-1, UROS, TP53BP1, SOCS1, SMARCD1, SIK3, RAB4B, SMARCA4, TRIM21, OAZ3, PSMD11, NUDT1, SLC8A2, RACK1, VASH1, TMEM59, SULF1, TNF, S100A13, SOX15, MPST, VASP, TNPO3, ZNF683, SEMA4D, SPAG5, PROK2, PIM2, PSG7, ZNF397, PRAMEF15, SPINK14, ZFP36L1, WNT6, SKA2, NHEJ1, TPPP, PCDH17, ROBO3, NUFIP1, RAPGEF6, YTHDC1, PRDX5, PKD1L1, NR5A2, NSFL1C, TRIM26, RTN3, MYO18A, TAF4, PAIP1, WDR77, TBX3, TLR1, MTA2, PDGFA, VDR, TBX5, PAICS, SLC22A14, ZNF692, NSF, PTHLH, SLFN12, PARP6, PPP2CA, MTIF2, SLC9A9, PIK3R5, NR0B2, RPS6, SLC47A2, RPSA2, TBC1D1, SMPD1, MX2, WNT7A, PRICKLE4, RNF135, MUL1, RNF149, PAK4, OPTN, SLC8A1, TRPV1, WDFY1

Column: peerj-13-20467-s006.xlsx-c5_go_v2023_2_Hs_symbols-Unnamed_1107
Genes (102): PPP2R1A, RNF152, TRIM27, PRKAA1, USF1, VCL, SMARCC1, SMO, SF3B1, TPR, PAX2, SPINK2, RGN, SEPTIN1, TRPV4, RNF168, PANX1, PTH2, PACS2, WNT7A, WRAP73, POU4F1, MYOCD, PRELID1, VAX1, RTN4, ROBO4, TERB1, STX5, MTOR, TRMT10C, MTIF3, NSG1, SOCS3, WIZ, SLC9B1, PSMD5, VHL, SLC9B2, SVBP, RPTOR, OCLN, NREP, TBX4, TMEM63A, SOX17, TLR2, RAB5A, NUDT15, NKX6-1, NUP62, TP53INP1, RAD23A, NSL1, PDGFB, NR1H2, SEC13, YTHDF2, SHQ1, ZP1, MRI1, SIRPA, MVK, PSG8, TAF4B, PIK3R6, PCDH8, TBC1D10A, RPLP0, PRTN3, SLC4A1, SPAST, SKA3, TOR1A, RAPGEFL1, TRIM71, SAG, SMURF1, SLC1A1, ZNF398, TBC1D20, PAK1, SLC22A15, PRAMEF17, MYH1, PIM3, TNFRSF10A, ZFP36L2, PTPRN, ZNF695, TBX6, WFDC1, OR5D18, SLC8A3, VEGFA, PLIN5, OR2AT4, NHLH1, PKHD1, OR9A2, SLFN13, SEMA4F

Column: peerj-13-20467-s006.xlsx-c5_go_v2023_2_Hs_symbols-Unnamed_1108
Genes (102): KGD4, MTUS1, SIRT1, WRN, SMARCD1, RGS14, MYH10, ZNF404, PSG9, PRF1, TPX2, SEPTIN12, SPATA17, RYR1, ZFYVE19, USO1, XRCC5, TBXA2R, PLK2, VAX2, PAGE4, POU4F2, TNFRSF10B, RNF167, VEGFA, VENTX, ZNF697, MTOR, SMPD1, OR9A4, PPP2R5A, WNT7B, TBPL1, OR5F1, SEMA4G, SAMD9, RNF169, RPUSD3, TSC22D4, RPS11, NLGN1, TERB2, SEC16A, SMYD3, TSC1, TAF5, TRIM28, PSMD9, TMEM67, TRA2A, PSCA, PWP1, MX1, RAB5B, RAD23B, PLAU, PKN2, NRP1, TOR1AIP2, MZB1, SPINK4, STYX, PDGFRA, SLC1A2, PANX2, PAX6, NUDT16L1, PARK7, TSR1, PRAMEF19, NHLH2, PRKAA2, ROCK1, OPHN1, TLR4, PTH2R, SYNGAP1, SLC8B1, TBX5, SLC22A16, SLFN14, SOX18, SF3B3, PAK2, SKI, RASA4, PIN1, WDR47, SIAH2, NSMCE2, NUP85, ZP2, WNK1, SLC4A10, YY1, OR51E2, PCDHB10, NR1H3, TBC1D10B, NTF3, SLIT2, SOCS4

Column: peerj-13-20467-s006.xlsx-c5_go_v2023_2_Hs_symbols-Unnamed_1109
Genes (102): NTRK1, OSBPL8, PAK5, PSEN1, TLR6, SLC22A17, TEX2, TBC1D10C, SMARCD3, TRA2B, RYR2, VEZF1, SOCS5, ZP3, SMPD3, PRAMEF2, NAA15, PSMA1, SLC1A3, TBR1, NHP2, ZNF699, PTHLH, MYH11, MYADM, WNT8A, TMEM9, SF3B5, VEGFB, ZNF408, OR9G1, RAB5C, SYNJ2BP, TAF5L, SNCA, NUDT2, IFT54, SKP1, PCDHB11, PAK3, TSG101, SUCLA2, TRIM29, SIRT2, VCL, SLC9B2, SAR1A, PINK1, USP13, PASK, PRKAR1A, PRKAA1, PXYLP1, WNT3, PLAUR, PLK3, TPTE2, SLC4A11, RGS2, SEPTIN14, SIM2, YY1, TNFRSF11A, TBXT, NLRP1, POU4F3, RNF213, ZFYVE26, RAF1, PDPK1, TSSC4, NUP98, RPUSD4, SPATA22, RNF183, NR5A1, NRP2, RASGEF1A, SLC9A1, OPN3, MRS2, ZBED3, SEMA5A, WT1, SEC16B, RPS13, TSC2, SPINK5, PBX1, PSMG1, SLITRK1, TBX6, PANX3, NSUN2, WDR83, PPT1, SLIRP, SOX2, ROM1, MTPN, MX2, PKP1

Column: peerj-13-20467-s006.xlsx-c5_go_v2023_2_Hs_symbols-Unnamed_1110
Genes (102): ZDHHC15, THAP7, MYD88, ZNF7, PPT2, TMED10, NTMT1, SUCLG1, SLC67A1, RNF34, SNF8, PAK4, SLC24A4, TBXT, MSMO1, SLC11A1, SPC24, SEMA5B, TSHZ3, PBX2, PAX2, TSPAN12, RSPH1, RNF185, SOD1, XBP1, VEGFA, PLOD1, NUPR1, SAR1B, SEPTIN2, TCAP, SMAD3, RAPGEF2, ZMPSTE24, TMEM95, VGLL2, TNFRSF14, SLITRK2, PDX1, SMYD3, PRAMEF20, SLC4A2, SMO, TRAF2, RYR3, SPINK6, PKP2, WNT3A, TBC1D12, RRBP1, SLAIN1, SYT11, OR9G4, PCDHB13, MTR, NIFK, MYH13, PSMC5, TRIM3, PPFIA2, OR5H1, PYCARD, OSM, PSMB4, TBX1, NTRK2, SLC9A2, TAF6, ROR1, PLPP6, OPRD1, PSMG2, NUP62, SLC9C1, WNT8B, ZP4, RASGEF1B, SEC22A, PALLD, SFPQ, ZNF41, RPS14, PTK2B, PRKCD, NLRP3, SIN3A, RGS4, NRROS, PIP4K2A, RAB5IF, NAA16, SOX21, NR5A2, WHRN, PALM3, VEGFC, PARD3, TRAPPC12, ZBED6, USP14, PRKAA2

Column: peerj-13-20467-s006.xlsx-c5_go_v2023_2_Hs_symbols-Unnamed_1111
Genes (104): RSL24D1, SLC4A4, SPC25, SLAIN2, PAK5, PAX6, ZNF410, PSMG3, VEGFD, TMEM9B, RNF43, NUPR1, PIP4K2B, PARP1, PRKCE, TBC1D13, TMED3, PARK7, TBX18, SOX3, TSPAN18, TCF21, PPP1R16B, TREM2, TAF6L, MSRA, SLC9C2, TWIST1, ZNF701, VIM, TRIM31, MTRES1, NAA35, PSPN, SCAMP1, PRKCA, SEC22B, THEM4, PKP3, RTN2, SMAD4, WNT4, SFR1, SIN3B, PAM16, QPCTL, PRAMEF22, MYH14, PLRG1, SLC22A2, OR9G9, SLC2A13, ZDHHC2, NSG1, WAS, PRDX6, RAB6A, SNX33, TNFRSF18, RPS15A, RASGEF1C, SLC9A3, SUCLG2, TRAF3, MYH9, OR5H14, RNF216, PM20D2, PSPC1, OPRK1, PTPN6, SPINK7, ZNF16, PBX3, ROR2, NLRP7, SORL1, XPA, SNAI2, NTRK3, WNK1, TRAM1, SACM1L, SYT4, SEMA6A, SEPTIN4, NRAP, RHEB, ZBTB16, TTF2, WNT9A, TCAP, NUBP1, SMPD3, PCDHB14, SLITRK3, OTUB1, PEA15, MYLK3, USP19, SLC1A1, OGT, NIPBL, RBBP6

Column: peerj-13-20467-s006.xlsx-c5_go_v2023_2_Hs_symbols-Unnamed_1112
Genes (103): OPRM1, SLC9A4, TACR2, SAMD8, SMURF1, TMED7, ROBO1, TWIST2, PYY, SOX4, RBCK1, PCDHB16, SLC8A1, MST1, PRKCI, TAF7, SOX30, OTUD3, SMAD7, MTRF1, WNT9B, PARP14, VLDLR, SLC16A1, RHEX, NME8, TXNL4A, RAB6B, RPS16, TTC8, OR9I1, ZNF207, RUSC1, PRKCD, PTAFR, NUPR2, PEBP1, PIP4K2C, MYLK, TNFRSF1A, NUDC, PKP4, OR5H15, ZBTB17, PANK2, SPDL1, PTCH1, TRAF3IP2, SNCA, PRKAA1, PNKD, PSMG4, THG1L, ZDHHC6, ZNF414, PMPCA, TRIM32, MYO1C, VIL1, SCAMP2, WASL, WNK3, TRAM1L1, TCF15, TREX1, ZNF704, PAK6, PARP1, NRAS, SPINK8, NSG2, NTS, TCF25, WNT5A, SLITRK4, SLCO1A2, XRCC5, OLIG1, RASGRF1, MYH15, PBX4, TMX3, USP25, SEMA6B, NKX1-1, SEC22C, RORA, SLC30A3, RNF26, RTN1, SEPTIN6, SGF29, TBX19, PRAMEF25, NAA38, PBLD, QSOX1, SNX9, SUFU, TBC1D14, SINHCAF, SLC4A5, PPP1R35

Column: peerj-13-20467-s006.xlsx-c5_go_v2023_2_Hs_symbols-Unnamed_1113
Genes (103): OR5H2, PPP1R9A, SLC32A1, SAR1B, PEG10, SMARCC1, RPS17, PSRC1, PIP5K1A, PLA2G2A, OR51E2, TXNL4B, RNF31, ZNF707, SPINK9, PCARE, RORB, QSOX2, NUDT15, MT-ATP6, SLITRK5, N4BP1, PRKAA2, PARP9, TULP3, SHLD1, SCAMP3, NOCT, RAB6C, OLIG2, ZEB1, SLC4A7, TNFRSF1B, SIRT1, TRIM34, TACSTD2, PCDHB2, TCF21, PTCH2, PRAMEF27, PNLDC1, SOX4, ZNF268, PARG, ZNF415, VMA12, SULT1A3, TAF7L, TRAF3IP3, NACC2, VAMP2, TBX2, SLCO1B1, MTRF1L, TCF7L2, SLC8A2, WNT11, TNFSF11, SEPTIN7, VPS13B, XCL1, NKX1-2, PTGER4, OTUD5, PRKCG, THOP1, PALM3, VPS35, NUCKS1, MYO18A, ZFYVE27, NSMF, SNX3, NYNRIN, NRG1, SEMA6C, SLC22A23, RORA, RTN2, PRKCZ, RHOA, RYR1, PMPCB, OR9K2, SEC23A, MYH2, WBP2, TRIAP1, SOX9, SLC18A2, TRAPPC2B, PARP2, SLC9A5, SOAT1, PCDH15, WRNIP1, TBC1D15, RASGRF2, RBMX, XRCC6, TXN, SNW1, SPDYA

Column: peerj-13-20467-s006.xlsx-c5_go_v2023_2_Hs_symbols-Unnamed_1114
Genes (104): SIRT2, U2AF1, PARK7, SLC9A6, TBX20, N4BP3, TAF8, OARD1, PALS1, TIGAR, TAFA3, SERPINA10, SNX5, NTF3, PRKD1, ZNF708, ZNF416, PSTPIP1, MYH3, ZMYND10, SPINT1, CRIPTO, VCAM1, RP1, RBP3, PRKCH, PARP6, TWIST1, SLC38A1, XRN2, SMG1, PRAMEF33, PTGER1, RNF8, NUDT16, NRL, PPP1R9B, PNLIPRP2, PNN, PIP5K1B, QRFP, SLITRK6, RTN3, PCDHB3, TRIM27, SLC1A4, PRKAB1, ORAI1, NOD1, SOX10, RYR2, TNK2, CATSPERQ, SHLD2, PELI3, XCL2, PC, MYO1C, TNFSF15, SOX5, TRDN, MT-ATP8, SCAMP5, XCL1, TCHH, PTK2, WRN, ZNF655, TRAF5, SPAG9, SLCO1B3, WNT1, PCK1, TXNIP, RAB10, VSIR, RHOB, SARAF, PLA2G2D, OR5H6, TBC1D16, NAE1, SLC22A24, SOCS4, OLIG3, NKX2-1, MTRFR, SULT1A4, SLC8A3, SEC23B, RPGRIP1L, VPS54, PCDH12, SPHK1, RPS18, RAB6D, OTUD7B, NUMA1, SEMA6D, RASGRP1, TRIM35, OR9Q1, SLC4A8, ZFAND5

Column: peerj-13-20467-s006.xlsx-c5_go_v2023_2_Hs_symbols-Unnamed_1115
Genes (103): SERPINA5, PRKG1, TBX3, RAB11A, MTRR, PCDHAC2, CRIPTO3, TRIM28, PRKAB2, MYO1G, VTN, SNX6, PSTPIP2, TBC1D17, ZNF417, NAGK, PAN3, YAP1, SPINT2, SBF1, NKX2-2, PAX2, SMAD1, VCP, NTF4, PNP, SUMO1, MT-ND1, RTN4, PIP5K1C, PRAMEF4, NUP62, RYR3, ZNF71, PPP2R5B, SLC4A9, OS9, SLCO3A1, PRKCI, TRIM38, PTK2B, XIAP, PCK2, TIMM10, SMG5, TCTN1, TAFA5, WNT10B, UBE2D1, PCDHB4, NAIF1, OVOL2, WTIP, ZFP36L1, SOX6, SEC23IP, SCAP, RBX1, ZNF703, RPH3AL, RASGRP2, PTH, NSD1, TNFSF18, RPS19, PCBP2, SEMA7A, RP1L1, VSX1, SOCS5, RHOH, SLCO1B3-SLCO1B7, TYMP, SPATC1L, RAB7A, ONECUT1, MYH4, SHLD3, TRAF6, SOX11, PNPT1, U2AF1L4, TOM1, RNFT1, SIRT6, SLC38A2, PER1, NUDT6, TAF9, SPICE1, SLC25A5, OGG1, SLC22A25, TMEM258, PLA2G2E, TREX1, SLC9A7, OR9Q2, PARL, QRFPR, XCL2, ZMYND8, NOD2

Column: peerj-13-20467-s006.xlsx-c5_go_v2023_2_Hs_symbols-Unnamed_1116
Genes (103): OTOA, NAGLU, PTHLH, ZFPM1, YBX1, SOCS1, U2AF2, RNFT2, RASGRP3, PRKCQ, RHOJ, NKX2-3, SLC38A7, PF4, NUF2, SMAD2, SHOX, SLIT2, PRAMEF5, SIRT7, SLC51A, NSD2, SEC24A, SEMG1, OR5I1, POLA1, PTN, TBX4, RC3H1, NUP93, NAIP, TBC1D2, RPGRIP1, SPIRE1, PCM1, PCK1, SLC9A8, TYMS, SAA1, NTRK1, SC5D, TRIM13, SORL1, ZNF710, TRAPPC2B, PTBP2, RAB11B, SLC34A1, PLA2G2F, SLC22A3, VGF, TNIK, RWDD1, P2RX2, WNT2, RAC1, RAB7B, NONO, MKKS, TOM1L1, MYH6, TDRD7, SPDYA, XPA, CATSPERH, TARM1, PARP1, SUMO2, WASF1, OMA1, PAX6, PIP5KL1, RPS20, SOX7, PCDHB5, ZNF205, TEAD2, PRKAG1, OSBP, MT-ND2, ZNF418, ZNF830, XRCC5, PCSK1N, SERPINB5, PANK1, ONECUT2, TRIM36, MYOC, MUSTN1, SMG6, RPS6KA1, SPINT3, TAF9B, PPP3CA, TRIM4, PRKN, SOX15, WAS, PNPLA1, TIMM10B, SCARA3, UBE2D3

Column: peerj-13-20467-s006.xlsx-c5_go_v2023_2_Hs_symbols-Unnamed_1117
Genes (104): RC3H2, XPC, PARP9, POLA2, ZNF419, TREM2, SVIP, WNT3A, PCDHB6, SEC24B, TNK2, ZP3, SMAD3, PNPLA2, TRIM40, RAB11FIP3, WASHC5, TRIM59, PTPN1, SCAMP1, TEAD2, PCP4, NADK, PTK2, SLK, ROCK2, TOR1A, OMG, SLC22A31, OR5J2, TIMM13, SLCO1C1, RAC2, RIPK1, SPHK1, NANOS3, SAMD4A, SOX17, PCSK9, SOCS2, UBE2I, UBB, SERPINE2, UBA52, TBX5, PRKAG2, P2RX3, RPGRIP1L, ZFPM2, RPS21, PFDN5, TMIGD2, PROX1, PRKCZ, SPIRE2, MYOCD, SLC51B, PLA2G5, MLH1, TBL1X, SHOX2, MT-ND3, PPP3CB, SOX4, SOX8, OSBPL6, NUGGC, PRAMEF6, NOS1, NUPR1, SMG7, TBC1D20, MYH7, RASGRP4, NKX2-4, SLC9A9, PCK2, SEMG2, YBX3, SLF1, XRCC6, VIM, PKD1, ZNRF4, WASHC1, OTOF, SIX1, SCARA5, NSF, PANK2, TEK, RPS6KA6, NAIP, ZNF304, RAB8A, PTGER4, TRIM37, ZNF711, TBC1D10C, NTRK2, SLC4A10, SPINT4, PAX8, ONECUT3

Column: peerj-13-20467-s006.xlsx-c5_go_v2023_2_Hs_symbols-Unnamed_1118
Genes (100): SPO11, TBX18, SEC24C, PNPLA3, SLC9B1, TBX6, ZNF420, SERPINB3, PCTP, OR5K1, ZPR1, SHPRH, PTK6, TRIQK, MYH7B, RPS23, UNK, CNOT12, VKORC1, SLC52A3, TBC1D21, UHRF1, PANK3, TENM4, OSBPL8, YY1, PTPN11, UBP1, SOX9, TIMM17A, SERPINF1, SMAD4, TBL1XR1, SPOCK1, SLC22A4, NTRK3, OOEP, RAB8B, RAMP1, SLCO2A1, PLAU, RPS6KB1, RCE1, RASIP1, ZNF713, SYVN1, WNT5A, PRAMEF7, PAXIP1, ZIC1, PGLYRP1, PKD2, NKX2-5, NTSR1, ZNF804A, TPCN1, NUMA1, SOX8, NADK2, RORA, YES1, MYSM1, OASL, SOCS3, TRIM15, SLC4A7, RIPK2, SAMD4B, MORC1, PRPF40A, OSM, SCARB1, SMG8, TECTA, WASL, SPINK1, PRKD2, SMAD7, PTGES3, NAPEPLD, POLD1, MT-ND4, TRIM54, PARS2, PCSK1, SOX4, RAB11FIP5, OTOR, SLMAP, XRCC1, P2RX4, RPL24, SCAMP2, SIX3, TRIM41, NOS2, TNK2, PQBP1, PRKAG3, PCDHB9

Column: peerj-13-20467-s006.xlsx-c5_go_v2023_2_Hs_symbols-Unnamed_1119
Genes (100): SPRY1, YY2, OCIAD1, SCAMP3, PTN, PRR5, PC, PDE4B, SARM1, NANOS1, SMAD5, SMAD4, PRAMEF8, SOD1, SERPIND1, NUP214, MT-ND4L, PRKAR2B, SP1, TPCN2, SOX9, PTGES3L, SCARB2, PCSK9, TRIM43, TERT, TOMM20, PRAG1, TBX21, PLAUR, ZNF714, PKDCC, TRIM16, SETX, TBC1D22A, YTHDF1, TFAP2A, RASSF2, PTPN2, WDPCP, SPOCK2, POLD2, RAMP2, SLCO2B1, NBN, RPA2, OSM, ZIC3, PCK2, TBL1Y, SMG9, OPA1, RAB12, MORC2, VPS13C, NKX2-6, ZW10, SIM1, TIMM17B, OSR1, SLC4A8, TOM1L1, OTOS, PBRM1, NOS3, P2RX5, UPF1, RPS6KA5, PGLYRP2, SLC5A1, TRIOBP, TAF1, WNT7A, SOX7, NUCKS1, PDCD1LG2, SAMD8, RRM2B, TRPM1, PNPLA4, XRCC2, RPS25, TBXA2R, SLC22A5, OR5K2, RLN2, SIX4, RCHY1, SEC24D, SPN, UIMC1, ZNF423, PRKDC, NCBP1, PANK4, NADSYN1, SMCR8, RAB9A, MYH8, UMOD

Column: peerj-13-20467-s006.xlsx-c5_go_v2023_2_Hs_symbols-Unnamed_1120
Genes (100): SP100, TOMM20L, RPL26, TRIP13, TIMM21, NUDT21, SERPINE1, PKIA, TBX5, RCN3, PLEK, URI1, PDE4D, WNT8A, PAPOLA, TAF9, TBXT, NUP37, SIM2, PRDM12, POLD3, TRIM24, SPRY2, WDR47, SARNP, TBP, YTHDF2, NAGS, TFAP2B, SLC9B2, SLC5A7, PRUNE1, PTK2, XRCC4, TPRG1L, WDR62, OR5K3, OXTR, SOD2, SP1, TRIM43B, PDCD4, SCAMP4, SF1, PTPN22, NARS1, NUDC, TBC1D22B, P2RX7, SIX5, SPOCK3, UPF2, MT-ND5, OSR2, ZWILCH, ZMIZ1, NCBP3, PRAMEF9, PRKCD, RSPO2, PCCA, PRKN, SMAD7, SEC31A, RAB9B, TRPM8, RND2, MYH9, TP53, OSR1, OCIAD2, RAMP3, PNPLA5, SLCO3A1, PGLYRP3, SCARF1, OPRD1, RAB13, UNC5B, SLC5A10, VPS35, ZBED1, PCID2, MORC3, RPS26, PTPA, NCK1, SMG1, NKX2-8, SMURF1, ZNF425, SLC22A6, ZNF716, RB1, SOX9, PDE6C, PCLO, SPOPL, NOTCH1, RRN3

Column: peerj-13-20467-s006.xlsx-c5_go_v2023_2_Hs_symbols-Unnamed_1121
Genes (102): PCCB, YTHDF3, TSPO2, POLD4, OPRK1, USP2, SLCO4A1, PAPOLB, SARS1, SERPINE2, SCARF2, SPPL3, TRPM2, PTK2B, PRDM8, SKI, PCSK1, TCAP, TAT, RNF10, NAMPT, NUF2, TBPL1, ZNF717, ZWINT, PRKRA, PNPLA6, NOX4, PTPN1, NCK2, PLEKHA2, NUMA1, TRIM44, MT-ND6, SLC22A7, PHACTR4, VANGL2, SCAMP5, SMURF2, SOD3, PCK1, SMC1A, WEE1, WNK1, USP39, SLC6A1, SEC31B, ZNF281, RABEP1, PDE8B, RAP1GDS1, P2RX1, SMAP1, TFDP2, PRDM1, PKIB, TOMM22, WT1, PRKCE, TIMM22, SIN3A, MOV10, NAV1, SFMBT1, MYLK, TRAF2, SAXO1, RPS19, RBL1, RAB14, ZNF426, OTX1, NUP43, NKX3-1, OSTN, OR5K4, SPTBN1, PSRC1, SP1, RTKN2, SP110, SLC9C1, XRCC5, NCF1, SLC5A11, P2RY1, ZBED2, TBXA2R, TBC1D25, VWA2, TRIM27, TPD52L1, PDLIM5, RPS27, SPP2, PDE12, SMG8, RECK, PTPN6, TFCP2L1, SPDYA, RTN1

Column: peerj-13-20467-s006.xlsx-c5_go_v2023_2_Hs_symbols-Unnamed_1122
Genes (100): SLC6A2, TCTA, TRIM32, TGFA, PCSK5, SPRED1, PDCD1LG2, OTOF, VASH1, TBC1D26, OTX2, WHRN, RAPGEF2, TCF15, SMARCA2, NANOS1, NCF2, XRCC6, SKIL, RPS3, NUP62, NAV3, RTN3, SLCO4C1, OR5L1, TBL1X, SMPD1, PREX1, RELN, PHB1, PLEKHA7, TPX2, SRPK1, SPHK1, NCKAP1, SNCA, RPS27A, MTAP, NUS1, PCF11, TIMM23, RUBCN, PRDM6, PRLR, SLC9C2, PDGFC, SLC22A8, PKIG, SAXO2, MTCL2, OPRM1, RBL2, ZNF718, NKX3-2, SERPINF1, RNF112, UTP11, TBX15, SPATC1L, MOV10L1, SMC3, WWOX, SFRP1, TTYH1, USP3, RAB18, TRIM48, PTPRC, SIN3B, MYLK2, WDTC1, SCFD1, TRPV4, ZNF429, TRAF6, PDZD7, ZZZ3, P2RX2, SEC61A1, TGFB1, NPAS4, PSTPIP1, PTPN11, WNT11, P2RY10, POLE, PDE4B, PAPOLG, SCAP, SP140, ZBED4, NUMA1, SARS2, PNPLA7, PRKD1, RABEP2, TOMM40, SLC5A12, ZNF335, YWHAZ

Column: peerj-13-20467-s006.xlsx-c5_go_v2023_2_Hs_symbols-Unnamed_1123
Genes (101): NUPR1, SP140L, PHB2, REN, PCK2, SMPD3, SMARCA4, SLC5A2, RAB1A, SLCO5A1, WFS1, XRRA1, TRIM56, TRARG1, TBX18, TSC1, SLC22A9, SCARA3, TGFB1I1, PSTPIP2, SLCO1A2, ZNF358, ZNF43, PNPLA8, TUNAR, USP47, RAPGEF4, NPPC, SKOR1, WNT3, PTPN22, SND1, RTN4, RPS6KA3, PAPSS1, PRKD2, NANOS2, PDCD6, SSTR5, NBL1, VASH2, TRIM49, SCN1A, ZNF721, OVOL2, NCK1, SEC61A2, WWP2, SPRED2, NCKAP1L, ZBED6, TCF21, ZBP1, MYLK3, SFRP2, PKLR, SPDYA, SLC6A3, PDE7B, SCFD2, PRDX2, MTARC1, PDPK1, PREX2, P2RX3, TEK, PTPRD, P2RY12, TIMM23B, RABGAP1L, OR5L2, RUNX2, SINHCAF, UTP14A, NKX6-1, OR2AT4, PDK2, WNK1, TGFB1, MPHOSPH8, RPS28, NUP54, SORBS1, PLET1, RNF41, PTPN14, POLE2, SFRP1, SCG5, TOMM40L, TBL1XR1, PENK, SMC6, RCC2, TRAF2, TBC1D2B, OCSTAMP, PRMT2, OXSR1, SPHK2, OPTN

Column: peerj-13-20467-s006.xlsx-c5_go_v2023_2_Hs_symbols-Unnamed_1124
Genes (101): P2RY6, PNPT1, PTPRJ, RUVBL2, REST, PTEN, PLG, WNT1, RAPGEFL1, ZC3H12A, VASP, RCN3, MTARC2, NCR1, NKX6-2, WNT3A, TIMM29, SLC5A3, SP2, PTPN2, NPR2, TBX21, TRIM72, PRELID1, SLC23A1, MRPL13, SGO1, POLE3, IFT54, RREB1, TUSC3, SORL1, SFRP2, NANOS3, TSC2, NCOA1, RNF6, SCARB2, SLCO6A1, PHF14, SMARCB1, SLCO1B1, UTP14C, RABGEF1, PER2, MYLK4, SPRY2, OGT, TET1, SCN3B, SLC6A4, NUP58, OS9, NCK1, NUPR2, P2RY1, ZNF722, SEC11A, TGFB2, PDK3, PDCL3, OXTR, SCIN, WNT3, SSX2IP, USP9X, TCEA1, YAP1, SEC61B, PELI1, TBC1D3, SPHK1, RAB1B, PRICKLE1, TRIM6, PUF60, TCIRG1, PDE12, OR5M1, PDE8B, RPS3, SPRTN, RTN4IP1, PRNP, OR51E2, PKM, P2RX4, ZBTB1, TOMM5, SIRT1, TRIM49B, WWTR1, ZNF430, SMO, SNF8, PRKD3, PAPSS2, SPINK1, ZNF568, SKOR2, SMYD3

Column: peerj-13-20467-s006.xlsx-c5_go_v2023_2_Hs_symbols-Unnamed_1125
Genes (100): PTPN4, SCN5A, SIRT2, RSAD2, OSER1, RET, ZBTB10, STAG1, SMARCC1, NPTX1, TRAF4, PRKG1, SGO2, TBC1D30, PKMYT1, SNCA, MYO10, ZCCHC3, ORAI1, PNRC1, SPRY1, NCR2, NUSAP1, SLC5A6, P2RX5, SLC6A6, PDE2A, ZNF723, TXNDC11, UTP15, SPRY4, PELI3, WNT10B, TFE3, SEC61G, MTHFD1, SMTN, NANP, POLE4, UXT, SCN11A, TGFBR2, SNAP25, SLA2, SNRNP70, PRICKLE3, NUP62, PDK4, NCK2, TCEA2, ZNF830, RPS3A, SOS1, RNH1, PEX13, PTGER4, TIMM44, XBP1, TRIP11, PARP1, NCSTN, MRTO4, SLC23A2, OR5M10, PDE9A, WNT4, PTPRS, PRICKLE1, PWP2, RAB20, PLPP3, NKX6-3, VAV2, ONECUT1, TGFB3, TCIRG1, RD3, SPN, SP3, TRIM65, TOMM6, RABIF, SFTPD, TSG101, WNT3A, PHIP, TCOF1, P2RX1, PROC, PDE4B, SCD, PABPC1, SLCO1B3, ZNF431, RASD1, TRIM49C, P2RY8, SAG, YBX3, RTN4R

Column: peerj-13-20467-s006.xlsx-c5_go_v2023_2_Hs_symbols-Unnamed_1126
Genes (101): RTEL1, TFF2, SLC23A3, SIRT6, SLCO1C1, PRODH, SCD5, STAG2, PDF, PNRC2, TCF12, TDG, POLG, ZBTB11, OR5M11, NAPRT, RFFL, SPNS1, PEX5, NCR3, WNT5A, TRIM49D1, UTP18, PUM1, PDGFA, NUP98, PKN1, PENK, OTUB1, TCTA, TYRO3, MYO15A, PARP15, SAMHD1, TIMM50, TGFBI, PTPRC, WT1, XRCC6, P4HB, SP4, TRPM2, VAV3, OSBP, PABPN1L, SLC5A7, RABL2A, SCRIB, ROBO1, RASGRP4, SEC62, P2RX6, VAX1, RTN4RL1, SEC11C, RDX, ZNF724, TBC1D3B, SGPL1, SNF8, SLC8A1, RPS6KA1, SPRY2, SRC, PHLDA3, TRMT10C, PTK2, MSR1, TOMM7, OBSL1, NCKAP1, TSPO, TRAF6, SLC11A1, RAB21, PDPK1, YWHAE, ZNF432, PLXNA1, SMTNL1, NDNF, PRKCD, SCN8A, NQO1, SPTA1, PDE4D, PRLH, SMARCC2, TGM1, MTHFD1L, NLRP2, SPON1, PRKACA, SNX12, ZDHHC1, ZP3, ONECUT2, SGK1, SOS2, P2RX2, PXDN

Column: peerj-13-20467-s006.xlsx-c5_go_v2023_2_Hs_symbols-Unnamed_1127
Genes (102): PF4, TSG101, RTN4, PDE5A, NDP, PUM2, SMARCD1, PHLDB2, PARP9, VDR, UTP20, OPRD1, RPS6KA2, SLFN11, RAB25, SCFD1, ZNF726, TRMT112, PTPRD, PRLR, SPNS2, PXN, NMNAT1, TGM2, UBA1, NCKAP1L, SLC8A2, SAP130, SGK3, PDHA1, TBC1D3C, SNX25, TDO2, ZDHHC11, WNT7A, SMTNL2, TOMM70, YY1, TFPI, SLC5A8, TTBK2, TGFBR1, SLC24A1, OR5M3, PKN2, PAF1, P2RX3, TIMM8A, SPPL3, SEC63, PRKCA, SCRN1, ZNF433, STAG3, TRIM49D2, PEX7, ZBTB12, SCO1, RECK, ZPR1, RABL2B, PAFAH1B1, SP5, PDX1, MTA1, NUPR1, SIRT7, SECISBP2, SRGAP1, SHB, NCR3LG1, OTUB2, POLDIP2, SRC, XBP1, ODF2, RFPL1, PLXNA2, VAX2, RTN4RL2, TCTN1, SNRK, OSBPL8, NR0B2, PDGFB, SLCO2B1, PRKCI, RDH11, NARS1, P2RX7, PTK2B, SOX10, POLG2, MTHFD2, TCF15, MYO16, YAP1, TREM2, WNT5B, PROK2, SPRY3, ROBO2

Column: peerj-13-20467-s006.xlsx-c5_go_v2023_2_Hs_symbols-Unnamed_1128
Genes (101): SEH1L, RELA, YBX1, OFD1, PKN3, RABL3, NOBOX, PAGE4, UBA5, TRIM5, POLR1A, RUFY3, SCOC, PARS2, SPRTN, SH3BP1, ZDHHC12, TIMM8B, ZNF436, TBC1D3D, SLIRP, OPRK1, PURB, PDLIM4, NR1D1, OR5M8, NCOR2, NDFIP1, ZZZ3, SNAP29, NARS2, ZBTB14, SMARCD2, PRMT3, TSPAN14, NVL, SLC24A2, ZBTB1, PTPRJ, SCYL1, SOX4, WNT7B, P2RX4, SAP30, PTK7, SPRY4, ZNF727, SHCBP1L, MYO18A, NDE1, PDHA2, PROP1, PRKCH, SNX6, TGFB1, SPNS3, MTPAP, RPS6KA3, NDUFA13, SIX1, TCF3, OSM, RAB26, SP6, MTHFD2L, WNT7A, PYCARD, PHACTR1, STAMBP, VEGFA, PLXNA3, PAFAH1B1, CRIPTO, OXR1, SLC8A3, TGFBR2, PDZD8, SCO2, TRIB1, SRF, SLC6A1, TGM3, PRKCQ, ROCK1, SLCO3A1, SNX3, RELN, VDR, RTN4R, TET1, SRGAP2, TTC8, SECISBP2L, RFX4, XRN1, POLR2G, PF4V1, PDE9A, PHLPP1, TRPV4, UTP23

Column: peerj-13-20467-s006.xlsx-c5_go_v2023_2_Hs_symbols-Unnamed_1129
Genes (100): PRKCZ, SPSB4, ZEB2, ZNF438, YOD1, VEGFA, SELENOT, TBC1D3E, SOX9, PLXNA4, NDEL1, RAB27A, RTN4RL1, ROCK2, RPS6KA4, SLC9A5, TGFB2, PON1, PVR, TCF4, TET2, MYO18B, SLC6A11, OBI1, ZBTB16, OXSR1, TTK, SP7, SIX2, RAC2, REST, PECAM1, RGR, NR1H3, ZNF728, TRUB1, SDCBP, SAP30L, XBP1, TEAD2, OPRM1, PRKCI, SCTR, SLCO4A1, NOC2L, SEL1L, SPRY2, PRR5, OIP5, SLC24A3, SNX9, VEGFB, SRPK2, YES1, TRIM51, OR5M9, PAK1, UBA52, TGFBR3, THRA, NDUFAF4, P2RX5, SNX33, SRGAP3, TSPAN15, PDGFB, MTHFR, SMARCD3, TIMM9, PTPA, STARD9, PTPRZ1, PAGR1, PDX1, STAR, NAT10, SCYL2, UTP25, PDHB, SLX1A, ZDHHC18, PAIP2, PYDC1, PHPT1, RGMA, TRIB2, POLR1B, PASK, MUL1, SNAPIN, SHH, PROCA1, PLA2G1B, PGC, SH3RF2, PHGDH, TRADD, RUNX1, OTUB1, NDP

Column: peerj-13-20467-s006.xlsx-c5_go_v2023_2_Hs_symbols-Unnamed_1130
Genes (100): NDN, RPS6KB1, RGS1, SPTBN4, SNCG, YY1, PLAUR, MYO19, SEPSECS, TCF7, OR5P2, XCL1, TIMMDC1, P2RX7, SELENOS, PXDN, NR1H4, ZBTB17, PDYN, PHOX2A, PYDC2, SIX3, OR51E2, PEMT, SDR16C5, ZFAND1, YWHAG, NDUFS1, SHH, SP1, SDC1, SARM1, PIAS2, RUVBL1, STARD3, PRKCZ, PROX1, TBC1D3F, TRAF1, ZNF729, PTPN1, PAK5, RET, SLC24A4, PBK, SOCS1, OOEP, SLC6A12, SLCO4C1, STIL, TH, THRB, VGLL4, PVRIG, ZNF439, RGN, PGLYRP1, SCYGR1, TRUB2, PDHX, XK, PRKD1, SNX5, RACK1, TRIB3, RAB27B, PLXNB1, TRIM51G, PAIP1, SMIM31, UBAC2, SLX1B, UTP3, VEGFC, NOL6, MYADM, SRSF6, RUNX2, PON2, SHISA6, OGT, TEAD4, SP8, TYR, SPSB4, P4HB, TET3, OTUD5, NDST1, PDGFC, POLR1C, SMARCE1, ROR2, PAK1IP1, ZDHHC5, MTHFS, TGFB3, TUBB4A, PRR7, NAXD

Column: peerj-13-20467-s006.xlsx-c5_go_v2023_2_Hs_symbols-Unnamed_1131
Genes (98): TWF1, PHOX2B, RGS10, TIAM1, PGLYRP2, TCF7L1, NDUFS3, UBB, POLR1D, TEK, PAN2, SMN1, RAF1, PDK1, SIX4, SPAAR, OXTR, OSBPL8, SLC6A13, SCYGR10, RFC2, RPS6KA6, ZBTB18, SS18, ZFP36L1, SP9, PER2, OR5P3, NDNF, SHOC1, SLC24A5, RPS7, PON3, TRIM52, PACRG, SERBP1, SNPH, PLXNB2, TBC1D3G, RUVBL2, SEC11A, PSEN1, YY2, XCL2, VHL, SLX4, RHBDD1, TSLP, PC, MYC, VEGFD, ZNF730, MYO1A, SLMAP, PAK2, SHTN1, OLA1, PYCARD, ZNF44, ZBED3, THBS1, MTLN, TRIM27, PXN, NR2F2, OPN1LW, UTP4, PRKD1, SERAC1, NCBP1, NDUFAF4, NOL7, PDPK1, PAK6, RUNX3, STARD4, TGFB1, SCAI, TRAF2, TYROBP, SQSTM1, SOCS3, P2RY1, STK11, PLCE1, PYDC5, PDZD11, ZFP36, TM7SF2, YTHDF1, PIAS4, PRKG1, PRPF19, SMO, SDC4, SNX9, TGFBR1, RAB29

Column: peerj-13-20467-s006.xlsx-c5_go_v2023_2_Hs_symbols-Unnamed_1132
Genes (95): UBC, TRAF3, TMBIM6, SMOC2, PYDC1, TCF7L2, PLCG2, TWF2, NR3C1, RHBDD2, NEFL, MTOR, STK33, MYO1B, SLC6A14, ZBED1, SLC25A1, ZNF732, TRIM6, PRKDC, SCYGR2, UTP6, RPTOR, SPHK1, POP1, ZBTB7B, XG, ZNF440, RYK, PFKM, S100A12, SOCS4, SETD2, SMAD2, SPDEF, PLXNB3, P2RY12, RAB2A, PAN3, OR5T1, P2RX2, TGFB1I1, OPN1MW, PAFAH1B1, SNTB2, YWHAH, PAK3, SDCBP, NDRG4, SS18L1, PICALM, PCCA, POLR1E, TIE1, PDPN, ONECUT1, SRC, SIN3A, PRXL2B, RALA, RFC3, PARD3, OSTN, PDK2, PSEN2, SLN, SERP1, PIBF1, PRKN, VEZF1, NOL8, TTBK1, STARD5, SIX5, RAB5IF, RGS11, TBC1D3H, TYRP1, THBD, PENK, MYCN, STAP1, NCBP2, SMN2, PGLYRP3, TRIM56, ZMPSTE24, TENM4, THBS2, SIAH1, RPS9, SCG2, VPS72, ZBTB2, PYCARD

Column: peerj-13-20467-s006.xlsx-c5_go_v2023_2_Hs_symbols-Unnamed_1133
Genes (99): VBP1, P2RY2, TMC6, PAGE4, THBS1, RAC1, OTC, PSMC5, SIX6, VHL, SOCS5, ORC1, SRCIN1, PARK7, PCCB, S100A14, SPEN, PDK3, ZC4H2, PYDC2, SLC25A10, PELI1, SCYGR3, SEC11C, PPARA, TRAF4, RAB2B, P2RX3, TIGAR, NEK6, ZNF516, UBE2J1, NONO, PID1, PLXNC1, TBC1D3I, PRMT1, SIRT1, THBS4, SMAD3, ZCCHC3, PGLYRP4, PSAP, RAB11A, PAX2, RS1, UBAP2L, STARD13, SDF4, RRAS, TRIM58, VSX2, TEAD1, TRIM65, POLR1F, RFC4, NEDD9, RAMP1, SIN3B, ZNF441, ZNF735, SNX10, SPHK2, SFN, ZBTB20, PRKG2, YTHDF1, RHBDF1, ZNF580, OPN1MW2, SMO, SESN2, TTC21B, NCK1, PGAM5, SMDT1, STMN1, PICK1, S100A6, STIM2, OR5T2, SSBP3, NECTIN2, NR4A1, PLK1, RGS12, ZBED3, SCRT2, SMURF1, SLC6A18, PAK4, PER2, TERT, MTR, PYY, MYO1C, UBA1, THNSL2, MYD88

Column: peerj-13-20467-s006.xlsx-c5_go_v2023_2_Hs_symbols-Unnamed_1134
Genes (98): SEC13, PIH1D1, NOTO, SLC6A19, PPARD, PSAPL1, STARD8, OR5T3, SNX4, UBE2B, TET1, STOX1, PIGT, OVOL2, P2RX4, PFDN5, PLK2, PYDC5, TTN, RTN1, TIMP1, SIRT2, PAGR1, PAX3, SMURF2, POLR1G, NEDD4, NEO1, UBE2J2, PEMT, SNAP25, VIM, RAB13, RACK1, STRA6, RTN4, SSB, NES, ZDHHC15, ZNFX1, OR1A2, THBS2, WDR5, NCK2, ZBTB21, SPI1, TEAD2, PDK4, STAT2, TRPC5, RAB30, SGPP1, PHB1, SLC25A11, SMAD4, PSMD10, SCYGR4, ZNF442, PRKX, N4BP1, SCYL2, S100A9, SOD1, MTRR, OTOP1, SKIC3, RAMP2, PRNP, PLXND1, TBC1D3K, P2RY4, RHBDL1, ZNF736, RGS13, TRIM59, SOCS6, THSD7A, ZDHHC7, PAK5, TMC8, ZBED4, SMURF1, TRAF5, NR4A2, YTHDF3, PDE10A, UBA52, SINHCAF, TIMELESS, VPS4B, S100A8, PARN, SGMS1, SSR1, MYO1D, RFC5, PHOX2B, ZRANB3
